Paper: PMC10986005
Source: Rummagene, which extracts columns of genes from supplementary tables. Genes are given as human symbols even where the study used another organism, and not in the table's order.

Column: 13073_2024_1324_MOESM2_ESM.xlsx-Table_S5-Unnamed_3
Genes (752): ABCA9, ABCB1, ABCB11, ABCB4, ABCC1, ABCC4, ABL1, ABLIM1, ACACA, ACADVL, ACLY, ACO2, ACSL3, ACSL4, ACSM3, ACSS2, ACTB, ACTG1, ACVR1, ACVR1B, ACVR2A, ACVRL1, ADAM10, ADAR, ADCY1, ADCY9, ADORA2B, AEBP1, AFF1, AGFG1, AGO2, AGPAT3, AHR, AK3, AKAP10, AKAP13, AKR1C2, AKR1D1, AKT3, ALDH1A1, ALDH8A1, ALMS1, ALOX12B, ALS2, AMOT, AOX1, AP2B1, AP2M1, AP2S1, AP3B1, AP4B1, APAF1, APOC2, AR, ARG1, ARHGAP10, ARHGAP29, ARHGAP5, ARHGEF2, ARHGEF7, ARID4A, ARID4B, ARL3, ASXL1, ATF6, ATG10, ATP1B3, ATP5MC3, ATP6AP1, ATP6V0E1, ATP6V1B1, ATRN, ATXN1, AUH, AURKA, AUTS2, B2M, B4GALT1, BCAP31, BCAR1, BCAR3, BCL2L11, BCL2L2, BCL7A, BCOR, BCR, BDKRB1, BMPR1A, BMPR1B, BMPR2, BRAF, BRD4, BRMS1L, BYSL, C8B, CAB39L, CACNA1A, CACNA1H, CACNA2D2, CACYBP, CADM2, CALCB, CALCRL, CALD1, CAMK1D, CANX, CAPN2, CAPZB, CARD11, CASP10, CASP8, CAV2, CAV3, CAVIN1, CBLB, CCL20, CCNE1, CD247, CD274, CD28, CD2AP, CD302, CD55, CD83, CDADC1, CDC14B, CDC25A, CDC25B, CDC42SE2, CDH4, CDK12, CDKAL1, CDKN2A, CDKN2B, CDON, CDR2, CEP131, CERCAM, CES1, CFLAR, CFTR, CH25H, CHFR, CHRNA1, CIITA, CIRSR, CLTC, CLVS1, CMPK2, CNTN1, COL3A1, COL4A2, COL5A2, COL5A3, COL6A2, COPA, COPZ2, CPT1A, CR1, CRMP1, CRYBG1, CRYZ, CSF1R, CSTF3, CTLA4, CTNNA1, CTSC, CTTN, CUX1, CXCL14, CXCR4, CYP11B2, CYP4A11, CYP4A22, CYP7B1, DAPK2, DARS1, DCBLD2, DCC, DCX, DDAH1, DDT, DDX10, DDX3X, DDX4, DDX60, DECR1, DEGS1, DENND5A, DGKG, DGKH, DHCR24, DHRS7B, DHX58, DICER1, DLGAP5, DMD, DMPK, DNAJC1, DNAJC15, DNM2, DNMT3B, DOCK4, DOCK9, DPP4, DPYD, DRAM1, DRAM2, DST, DTNA, DTNB, DYRK3, ECI2, EDAR, EED, EEF2, EFHC1, EGLN3, EHHADH, EIF2AK1, EIF4G1, EIF4G3, ELOVL5, ENG, EPB41, EPB41L2, EPB41L3, EPHA3, EPHA5, ERBB3, ERBB4, ERCC5, ERG, ERO1A, ESR1, ETFBKMT, ETV5, ETV6, EVI5, EXO1, EXOC2, EXOC4, EXT1, EXT2, EZH1, F11, F13A1, F2, F5, FAH, FAP, FBLN1, FBN2, FBXO9, FEZ1, FGD4, FGF13, FGGY, FIP1L1, FLNA, FLNB, FLT3, FN1, FOXO3, FRK, FSCN1, FUCA1, FZD7, G6PC2, GAD1, GALNT3, GAPVD1, GBE1, GBF1, GCA, GCG, GCH1, GCLC, GCNT1, GCNT2, GFPT1, GFRA1, GGA2, GINS3, GLDC, GLMN, GLRX2, GLS, GLUD1, GNAI3, GNGT1, GOT2, GPC1, GPC3, GPD2, GPER1, GPHN, GRID2, GRIN2A, GRK5, GRM8, GSK3B, GSN, GSPT1, GUSB, GYS1, HACL1, HADH, HAGH, HDAC9, HDDC2, HEBP1, HERC3, HIBCH, HIPK2, HK1, HLA-B, HMGCL, HNF1A, HNRNPA3, HNRNPU, HOXD11, HRH1, HS6ST2, HSD17B4, HSDL2, HSP90AB1, HSPD1, HSPE1, HYCC2, IARS1, ICA1, ICOS, IFIH1, IGFBP5, IGSF3, IL15, IL33, IL7R, IL9R, IMP4, INPP5D, IP6K1, IPCEF1, IQGAP2, ITGA4, ITGA6, ITGA9, ITGAV, ITGB3, ITGBL1, ITIH5, ITPR2, ITSN1, JPT1, JUP, KAZN, KCNMA1, KCNMB1, KCNMB2, KCNN1, KIF13B, KIF5C, KLC1, KLHL6, KLRD1, KMT5A, KPNB1, KYNU, L3MBTL4, LAMA2, LAMA3, LAMP3, LCLAT1, LCP1, LCT, LDHB, LEPR, LFNG, LGALS3BP, LIPA, LONP1, LONP2, LPAR1, LRP1B, LSM2, LTBR, LY75, LYST, MADD, MAGI2, MAML2, MAP2K3, MAP2K5, MAP3K20, MAP6, MAP7, MAPK1, MAPK14, MAPK8, MAPKAP1, MAPKAPK3, MARCHF6, MARCO, MARK2, MARK3, MAST2, MAST4, MBP, MCCC2, MCM2, MCM6, MDGA1, MDH1, ME1, MED24, MEF2A, MEF2C, MEFV, MFSD6, MGMT, MGST1, MID1, MMS22L, MOCS2, MON2, MRE11, MREG, MRPS22, MSH3, MSH6, MSN, MSR1, MSRA, MTA1, MTOR, MTREX, MTRR, MTX2, MUC4, MX1, MYB, MYBL2, MYO1E, MYOM2, NABP1, NASP, NCAM1, NCAN, NCOA6, NCOA7, NCOR2, NDUFB2, NDUFB3, NDUFB8, NDUFS4, NEDD4, NEDD4L, NEDD9, NELFCD, NEUROD1, NFASC, NFAT5, NFE2L2, NFIB, NFKB1, NIPBL, NLRC5, NLRP3, NME1, NMI, NOCT, NOS1, NOTCH1, NPFFR2, NR4A2, NRAP, NT5C2, NTM, NTRK3, NUB1, NUDT19, NUFIP1, NUP107, NUP98, ODF2, ORC2, OSMR, P2RY8, PACRG, PAIP1, PAX5, PCLO, PCM1, PCNT, PCP4, PDE11A, PDE4B, PDGFA, PDGFC, PDIA5, PDK1, PDLIM1, PDS5B, PELI1, PFKFB3, PGM3, PGS1, PHGDH, PHTF2, PIAS1, PIF1, PIK3CG, PKHD1, PKP1, PLA2G4A, PLA2G7, PLCB1, PLCL1, PLPP1, PLVAP, PMS1, PMVK, POLE, POM121, POR, POSTN, POT1, POU2F1, PPARD, PPM1G, PPOX, PPP2R2C, PRCP, PRDM2, PRIM2, PRKCA, PRKCB, PRKCE, PRKCH, PRKG2, PRKN, PRLR, PSEN1, PSMD1, PSMD14, PSME2, PTBP2, PTCD2, PTEN, PTK2, PTK2B, PTPA, PTPN13, PTPN14, PTPRD, PTPRE, PTPRG, PTPRM, PVR, PYGL, RAB14, RAB3GAP1, RAB40C, RABGAP1, RABGAP1L, RAD52, RASAL2, RB1, RBBP7, RBBP8, RBFOX1, RBPMS, REEP1, RELN, RETN, RHD, RHOA, RICTOR, RIPK1, RND3, RNF31, RNF4, RPA3, RPN1, RPS6KA2, RPS6KA5, RPTOR, RRAGD, RREB1, RRP12, RTN1, RUNX1, RXRA, RYR1, RYR2, SASS6, SATB1, SCAMP1, SCG5, SCHIP1, SCN10A, SCN8A, SCN9A, SCRN1, SDCCAG8, SEMA3C, SEPTIN9, SERINC1, SERPINA6, SETBP1, SETD2, SF3B1, SGCD, SGCE, SGCG, SGMS1, SH2B3, SH2D1A, SH3BGR, SH3BP5, SIAH1, SIPA1L1, SKAP2, SLC12A2, SLC19A1, SLC1A1, SLC24A3, SLC25A12, SLC25A13, SLC29A1, SLC2A5, SLC31A2, SLC4A4, SLC6A6, SLIT3, SMAD2, SMAD6, SMARCC1, SMC4, SMURF1, SMURF2, SNRPA, SNTB1, SNX10, SNX9, SOCS5, SORBS1, SORBS2, SORD, SOX21, SPARCL1, SPATA6, SPC25, SPINT2, SPON1, SPPL2A, SPSB1, SPTBN1, SREBF2, SRPRB, SSB, SSR1, ST3GAL6, STAG1, STAG2, STAM2, STAT1, STAT4, STAT5A, STAT5B, STK39, STRN, STS, STX11, SUCLA2, SULT2B1, SUN2, SYBU, SYK, SYNE1, TANK, TAPBP, TAT, TCEA1, TCF7L1, TENT5A, TEX15, TF, TFAP2B, TFDP2, TFPI, TGFB2, TGFBI, TGFBR3, THRB, THSD4, TIMP2, TJP1, TJP3, TLK1, TLR1, TLR3, TLR6, TMEM164, TNFAIP6, TNFAIP8, TNFRSF11A, TNFRSF12A, TNRC6B, TOMM70, TP53, TP63, TPM3, TPST1, TPST2, TRAF3, TRAIP, TRAK2, TRIM29, TRIM5, TRIM58, TSPAN5, TSPAN8, TTC39A, TTK, TUBB2A, TUBB3, TUBGCP2, TUBGCP3, UBE2D1, UCK2, UNC5C, UROD, USO1, USP15, VAV2, VAV3, VCPIP1, VIPR1, VWF, WASF1, WASF2, WIPF1, WNT5B, WRN, WWTR1, XCL1, XRCC5, ZEB1, ZFPM2, ZMAT3
